Paper: PMC7264183
Source: Rummagene, which extracts columns of genes from supplementary tables. Genes are given as human symbols even where the study used another organism, and not in the table's order.

Column: 41467_2020_16539_MOESM7_ESM.xlsx-CRISPR_gRNA_Lentiviral_Vector-Gene; 41467_2020_16539_MOESM7_ESM.xlsx-T7_Endonuclease_I_Assay-Gene
Caption: to candidate gene. Two guides were designed per gene shown as in Supplementary Data **4**  Supplementary Data 4
Genes (24): EFEMP1 EGFL7 FOXP1 GATA2 GATA3 GATA6 HAUS1 HOXB3 IKZF5 ITGA5 MECOM NFIB NR2C1 NR2F2 P4HA2 PEAR1 PLXND1 PTGER4 RUNX1 SATB1 SMAD3 TCF4 TGM2 TMEM14C

Column: 41467_2020_16539_MOESM4_ESM.xlsx-Curated_CIG_in_training-gene
Caption: the use to define CIGs as belonging to at least one of four categories: (**1**)  Supplementary Data 1
Genes (231): ABCC1 ALCAM ALDH1A1 ALPL ANXA3 ASCL1 B4GALNT1 BCAR1 BCL11A BCL11B BMI1 CBX4 CCN2 CD164 CD19 CD1C CD22 CD24 CD27 CD320 CD34 CD38 CD40 CD44 CD81 CD86 CD93 CDH1 CDKN1A CDO1 CDSN CHD3 CNOT3 COL1A1 COL1A2 CR2 CXCR4 CYB5R4 CYP26B1 DAB1 DCX DDR2 DKK3 EBF1 EDN1 EGFL7 EHF ELF3 EMD ENG ENO2 ENY2 ERBB2 ERG ESRRB ETS1 ETV2 ETV6 EYA1 EYA2 F11R FABP7 FIP1L1 FLI1 FLT3 FN1 FOS FOXC2 FOXD3 FOXG1 FOXO1 FOXP1 FZD9 GABBR1 GABPB1 GAD2 GAS6 GATA2 GDF3 GFAP GFI1 GFI1B GLI2 GRHL3 GSN HES1 HES5 HIF1A HOXB4 HR IKZF3 IL7R INA ISOC1 ITGA1 ITGA4 ITGA6 ITGB1 ITGB3 JAG1 JAK2 KDR KIT KLF2 KLF4 KLF5 KMT2B KRT14 KRT18 KRT5 KRT8 LEF1 LEMD2 LIF LMO2 MAP2 MAPK12 MAPT MCAM MCM5 MEF2A MEF2C MEF2D MEOX1 MET MGA MIF MS4A1 MSI1 MYB MYC MYF5 MYF6 MYOD1 MYOG MYT1L NACC1 NANOG NCAM1 NECTIN2 NES NFATC1 NFKB1 NGFR NOS3 NOTCH1 NR0B1 NR2F1 NRG1 NRP1 NT5E NUCLEOLIN OSR1 P4HA1 PAX3 PAX5 PAX6 PAX7 PCGF6 PCID2 PDGFB PDGFC PDGFRA PECAM1 PLCG1 POU3F2 POU5F1 PPIG PRDM1 PRDM14 PROM1 PRRX1 PRSS8 PTEN PTPRC PTPRJ RBFOX3 RLBP1 RPS28 RUNX1 S100A4 S100B S1PR1 SALL4 SDC1 SIX1 SIX2 SMAD1 SMC1A SMC2 SMTN SNAI1 SOX1 SOX11 SOX2 SOX4 SOX9 STAT3 STAT5A STAT5B SUSD2 TAL1 TBX3 TCF12 TCF21 TCF3 TCL1A TEAD4 TEK TERT TET1 TFCP2L1 TGFB1 TGFBR2 THY1 TNF TNFRSF13B TP63 TRIM28 TUBB3 TWIST2 VCAM1 VDR VIM WNT7A XBP1 ZBTB16 ZEB1 ZFP42 ZFX ZNF281

Column: 41467_2020_16539_MOESM5_ESM.xlsx-curation_done-gene_id
Caption: genes predicted by high expression to perform pathway analyses. Thorough literature review revealed that **2**  Supplementary Data 2
Genes (589): ABCC1 ABCG1 ABL1 ABL2 ABLIM1 ABLIM2 ABR ACIN1 ACVRL1 ACY1 ADAM9 ADAMTS6 ADGRF5 ADGRG1 ADGRG6 ADGRL2 ADSS2 AFAP1 AFF1 AHNAK AHNAK2 AKAP13 ALDOA AMOTL2 ANGPT2 ANKRD11 ANKRD28 ANXA2 APBB2 APOLD1 APP ARFGEF2 ARHGAP10 ARHGAP18 ARHGAP22 ARHGAP23 ARHGAP24 ARHGAP29 ARHGDIB ARHGEF12 ARHGEF3 ARHGEF7 ARID1A ARID1B ARID5B ARL6IP4 ARPC5L ARSJ ASAP1 ASAP2 ATG7 ATP1A1 ATP8B1 ATXN1 AVL9 AXL BAG3 BAIAP2 BAZ2B BCAR1 BCAR3 BCAT1 BCL2L1 BCL6 BCL6B BCOR BCR BFSP1 BHLHE40 BMP4 BMP6 BNC2 BRD2 BTG1 C1QTNF6 CALCRL CALHM2 CALM1 CAMTA1 CAPN2 CAPZA2 CARD8 CARHSP1 CAV1 CAV2 CAVIN1 CBX3 CBX5 CCDC50 CD274 CD34 CD59 CD81 CDC25B CDC42BPA CDC42EP1 CDC42EP3 CDH13 CDH5 CDK6 CDKN1B CERK CFLAR CHD2 CHD9 CIB1 CIDEC CLASP1 CMIP COL4A1 COL4A2 COL8A1 CORO1C CPEB4 CPNE5 CRIM1 CRIP2 CSNK1E CTBP2 CTTNBP2NL CUBN DAB2IP DCBLD1 DDAH1 DDX47 DGKZ DHRS3 DLC1 DLG2 DLGAP1 DLL4 DNAJB4 DNM3 DNMBP DOCK4 DOCK9 DONSON DSE DST DUSP5 DUSP6 DUSP7 DYSF ECE1 EDEM2 EDN1 EFEMP1 EFNA5 EGFL7 EHD1 EIF4G1 ELF1 ELK3 EML1 EMP1 ENC1 ENG ENO1 EPHA2 ERCC1 ERG ERGIC1 ERI2 ESYT2 ETS1 ETV6 EXOC6 EXT1 FADS2 FAT4 FBLIM1 FGD4 FHL2 FHL3 FILIP1L FKBP1A FKBP5 FLI1 FLNB FLRT2 FLT1 FMNL3 FNDC3B FOSL2 FOXC2 FOXO1 FOXO3 FOXP1 FRMD4A FRMD4B FRY FYN GALNT10 GATA2 GATA3 GATA6 GBA2 GFOD1 GMDS GNAI2 GNAQ GNAS GNB1L GRK5 GRM7 GSN GSTO1 HDAC7 HDGF HECW2 HEXB HHIP HIVEP2 HK1 HMGA1 HMGA2 HMGB1 HNRNPA2B1 HNRNPF HOXA10 HOXA11 HOXA3 HOXA4 HOXA5 HOXA6 HOXA7 HOXA9 HOXB3 HOXB4 HPCAL1 HRH1 HSPG2 HTR1B ICAM2 IER2 IFFO1 IFI16 IFT80 IGF1R IGF2BP1 IGF2BP2 IGF2BP3 INHBA INO80 IRF2BP2 ITGA2 ITGA5 ITGB1 ITPR2 ITPRIP ITSN1 JAG1 JMJD1C JUP KANK1 KARS1 KCTD12 KLF12 KLF3 KLF6 KLF7 KRT80 LAMB1 LDB1 LDB2 LDLR LEMD2 LEPR LHFPL2 LIMD1 LIMK2 LIMS2 LMNA LOXL2 LPP LRIG3 LRRC8A LRRFIP1 LSM10 LTBP1 LTBP2 LYRM1 LZTS2 MACF1 MAFF MAFK MAGI1 MAML2 MAML3 MAP2K3 MAP3K11 MAP4K4 MAP7D1 MAPKAP1 MAPKBP1 MAPRE2 MAST4 MAZ MBNL1 MBNL2 MCPH1 MCTP1 MECOM MED24 MEF2C MEIS1 MEOX2 MICAL2 MIER2 MLLT1 MMRN1 MNT MPP4 MSN MT1A MTAP MTHFR MTSS1 MTUS1 MVP MYC MYH9 MYO10 MYO1C MYOF MYOT NAV1 NAV2 NBPF10 NCOA7 NCOR2 NEDD4L NEDD9 NEGR1 NEK6 NES NFATC1 NFE2L2 NFIA NFIB NFIC NFIX NFKBIL1 NIBAN2 NLGN1 NNMT NOTCH1 NPIPB7 NPLOC4 NR2F2 NR3C1 NR4A1 NRCAM NRG1 NRP1 NUAK1 NUMA1 OGFOD2 PACSIN2 PALM2AKAP2 PALMD PANX1 PATZ1 PCDH10 PCDH7 PDE4B PDE4D PDE4DIP PDE7B PDGFB PDGFRA PDLIM5 PDZD2 PEAR1 PEDS1-UBE2V1 PFKP PGF PGS1 PHACTR2 PHLDB2 PISD PLCB1 PLD1 PLEKHA7 PLEKHG5 PLOD2 PLXNA2 PLXND1 PNKD POLR2A PPP1R3B PREX1 PREX2 PRICKLE1 PRKAG2 PRKAR1B PRKCE PRKCH PRRT2 PRSS23 PSMB7 PTCH1 PTEN PTGER4 PTK2 PTPN1 PTPN14 PTPRB PTPRD PTPRE PTPRG PTPRK PTTG1IP PXN QKI RAI1 RAI14 RALGDS RAPGEF1 RARA RARB RASA3 RASIP1 RASSF1 RASSF4 RBMS1 RBMS3 RCC1 RCN1 RERE RGL1 RGS12 RGS3 RGS5 RIN2 RIPOR1 RND3 RNF144B RNF166 RNF216 RORA RPL29 RPS6KA2 RUNX1 RUNX1T1 RXRA S100A16 S1PR1 SACS SAMD4A SASH1 SCHIP1 SDCCAG8 SEC14L1 SEC14L2 SEMA4B SEMA6D SERPINE1 SERPINH1 SETD1B SGK1 SGMS1 SH2B3 SH2D3C SH2D5 SH3BP4 SH3RF1 SH3RF3 SH3TC2 SHB SHC1 SHE SHROOM3 SHROOM4 SIGIRR SKI SKIL SLC22A5 SLC25A25 SLC25A37 SLC38A2 SLC39A13 SLC3A2 SLC43A2 SLC45A3 SLC7A11 SMAD3 SMAD7 SMARCA2 SMG6 SMTN SNCG SND1 SNX5 SORBS2 SOX7 SPARC SPOCK1 SPRY2 SPRY4 SPTAN1 SPTBN1 SRF SRPX2 SSH1 ST3GAL1 STARD13 STC2 STK24 STK40 STOML1 SUFU SUSD6 SYNJ2 SYNPO TACC1 TAL1 TANC1 TBC1D14 TBC1D4 TCF4 TCF7L2 TEAD1 TFPI TGFBR2 TGFBRAP1 TGIF1 TGM2 THBS1 TIAM2 TIE1 TIMM22 TJP2 TLN1 TM4SF1 TMBIM1 TMCC3 TMEM127 TMOD3 TNFRSF10B TNFRSF1A TNPO1 TNRC18 TNRC6B TNS1 TNS2 TOM1 TOX TPM1 TPM4 TRAF7 TRAM2 TRIM8 TRIO TSC22D1 TSPAN4 TSPAN5 TUBB3 TUSC2 TXNDC5 TXNRD1 TXNRD2 UACA UBE2D3 UQCC1 UTRN VAT1 VAV2 VEPH1 VGLL4 VIM VWF WDR1 WWTR1 XRCC3 ZBTB20 ZBTB37 ZBTB38 ZEB2 ZFHX3 ZFP36L1 ZFPM2 ZFYVE28 ZMIZ1 ZMYND8 ZNF521 ZNF608 ZNFX1 ZYX

Column: 41467_2020_16539_MOESM9_ESM.xlsx-Fig_S13-Fig_S13; 41467_2020_16539_MOESM9_ESM.xlsx-Fig_S14A-Unnamed_0; 41467_2020_16539_MOESM9_ESM.xlsx-Fig_S14B-Unnamed_0
Genes (15): EFEMP1 EGFL7 GATA2 GATA3 HAUS1 IKZF5 ITGA5 NR2C1 P4HA2 PEAR1 PLXND1 RUNX1 STAB1 TGM2 TMEM14C

Column: 41467_2020_16539_MOESM9_ESM.xlsx-Fig_S13-Unnamed_11
Genes (14): EFEMP1 EGFL7 GATA2 GATA3 HAUS1 IKZF5 ITGA5 NR2C1 P4HA2 PEAR1 RUNX1 STAB1 TGM2 TMEM14C

Column: 41467_2020_16539_MOESM9_ESM.xlsx-Fig_S12-Fig_S12
Genes (16): EFEMP1 EGFL7 GATA2 GATA3 HAUS1 IKZF5 ITGA5 NR2C1 P4HA2 PEAR1 PLXND1 PTGER4 RUNX1 STAB1 TGM2 TMEM14C
